Paper: PMC5017527
Gene lists read by software from the paper's tables and supplementary files (Rummagene). Names were converted to human gene symbols, whatever the organism studied; row order is not kept.

Column: leu201680x2.xlsx-Supplementary_Table_4-Gene
Caption: Click here for additional data file
Genes (188): ABCC9 ACTA2 ADAMTS17 ADAMTS20 ADAP1 ADCK1 AGRN ALDH1L1 ALG6 AMOTL1 ARAP3 ARSH ASB5 ATM ATRNL1 ATXN1 ATXN3 BLTP1 BMP4 BMP7 C14orf180 C3orf38 CACNA1A CAPN5 CARD10 CBL CCDC190 CCDC40 CCNP CDC27 CDK13 CHD1 CHD4 CIAO3 CLASP2 CLEC14A CLP1 CMSS1 CNGA3 COL4A5 COL8A2 CPEB4 DACH1 DET1 DGAT1 DNAH10 DNAH3 DNAH5 DNAH6 DNER DOCK11 DSPP DTNB DUSP7 DVL1 EFCAB6 EHBP1 EPB41L4A EPOP EPPK1 ESPL1 EVL FARS2 FAT1 FAT4 FBN1 FCHSD2 FLT3 FLT3LG FMN2 FOXB2 FRY GABRA3 GATAD2B GLIPR1L2 GLIS3 GOLGA5 GORASP2 GREB1L GRIN2B GRM6 HERC3 HNF4G HRCT1 IGSF1 IL19 INSC IQCE ITCH ITPR2 JMJD1C KCNK2 KLHL13 KLK9 KLRC2 LRP2 LRRTM4 LYSMD2 MED12 MEF2C MEGF8 METTL13 MRRF MSI1 MUC6 MYCBP2 MYO1G MYO9A MYOD1 NAALADL1 NAALADL2 NBAS NBEA NCAPG NCKAP1L NECTIN3 NF1 NPAS4 NRAS OR1Q1 OR4K1 OR6C74 PAN2 PAWR PCDHGA5 PCDHGB4 PDS5B PER3 PHACTR2 PLCG1 PLXNA2 POLR2B POU4F2 PTGES2 PTPN11 RASGRP3 RASSF8 RBBP6 RHPN2 RNPC3 RTL9 RYR2 SACS SCGN SCML1 SCN9A SCRIB SETD2 SH3PXD2A SLC36A4 SLC49A4 SLC6A15 SLC9C2 SLCO1C1 SMC5 SNX27 SORCS1 SOX5 STARD9 STIP1 STRN SYT1 TAS2R46 TBC1D26 TGM4 THSD7A TMLHE TMTC1 TNRC6C TOX3 TP53 TPR TRIM24 TTN TXNDC12 UBA2 USF3 USH2A USO1 USP15 XCR1 YAP1 ZC3HAV1 ZNF182 ZNF211 ZNF488 ZNF540 ZNF791

Column: leu201680x2.xlsx-Supplementary_Table_5-Unnamed_1
Caption: Click here for additional data file
Genes (6): BRAF FLT3 KRAS NF1 NRAS PTPN11
